Paper: PMC11316993
Source: Rummagene, which extracts columns of genes from supplementary tables. Genes are given as human symbols even where the study used another organism, and not in the table's order.

Column: 40104_2024_Article_1068.nxml-Table_1-Gene
Genes (7): CAT, GPX4, MUC1, MUC2, SOD1, SOD2, TJP1
